Paper: PMC4570301
Source: Rummagene, which extracts columns of genes from supplementary tables. Genes are given as human symbols even where the study used another organism, and not in the table's order.

Column: sensors-15-17944.nxml--Sets
Genes (5): COX5A LIPG MLC1 NAMPT PODXL2
